Paper: PMC9578211
Source: Rummagene, which extracts columns of genes from supplementary tables. Genes are given as human symbols even where the study used another organism, and not in the table's order.

Column: 40164_2022_Article_328.nxml--Variables
Caption: old, hemoglobin levels, platelet concentrations, BM blast percentage, IPSS-R cytogenetic scores and mutations in RUNX**1**  Multivariable analysis of prognostic factors for overall survival in patients with MDSHR (95% CI)Age ≥ 60 yearsHemoglobinANCPlateletsBM blastsIPSS-R karyotype scoreU2AF1ASXL1RUNX1SF3B1TP53DNMT3ATET2SRSF2BCORNRASSETBP1EZH2STAG2NPM1PTPN11PHF6KMT2DZRSR2DDX41IDH2KRASGATA2WT1JAK2ETV6CEBPAFLT3 ITD/TKDCBLMPLBCORL1FAT1CUX1
Genes (31): TP53 GATA2 ZRSR2 DNMT3A STAG2 TET2 KMT2D MPL EZH2 PHF6 DDX41 SETBP1 U2AF1 CBL BCORL1 ASXL1 JAK2 NPM1 WT1 PTPN11 KRAS SF3B1 FAT1 CUX1 BCOR RUNX1 NRAS CEBPA IDH2 ETV6 SRSF2

Column: 40164_2022_328_MOESM1_ESM.docx-1-ABL1
Caption: 852 consecutive subjects with newly-diagnosed de novo MDS seen at our centre from August, 20**1**  Additional file 1: Figure S1. Re-stratification of patients from IPSS-R to IPSS-M. (A) Kaplan-Meier probability estimates of overall survival (OS) per IPSS-M category within each IPSS-R category. (B) Kaplan-Meier probability estimates of OS per IPSS-R category within each IPSS-M category. P-values are from the log-rank test. Figure S2. Overall survival of younger patients (age < 60 years) and older patients (age ≥ 60 years) with MDS stratified according to different prognostic scoring systems. (A) Kaplan–Meier curves of overall survival in the younger patients (age < 60 years) and older ones (age ≥ 60 years) with MDS. The younger patients showed significantly longer overall survival (OS) than the older ones (P<0.0001). (B-C) Kaplan-Meier representation of IPSS-R scoring system in younger and older patients. (D-E) Kaplan-Meier representation of IPSS-M scoring system in younger and older patients. P-values are from the log-rank test. Table S1. Clinical and laboratory characteristics of Chinese, Japan (validation cohort) and IWG-PM (discovery cohort) cohorts restricted to patients with primary MDS and untreated with disease-modifying therapies during their clinical course. Table S2. List of 141 genes included in the targeted sequencing panel. Table S3. List of 267 genes included in the targeted sequencing panel. Table S4. Clinical and laboratory characteristics of 592 and 260 patients in our cohort using different gene panels. Table S5. Clinical and laboratory characteristics of Chinese, Japan (validation cohort) and IWG-PM (discovery cohort) cohorts. Table S6. Distribution (%) of MDS patients categorized into IPSS-M categories by IPSS-R categories. Table S7. Distribution (%) of MDS patients categorized into IPSS-M categories by IPSS-R categories (by merging moderate low and moderate high into moderate in IPSS-M)
Genes (14): DIS3 CCND1 USP7 CEBPA BCOR PHF6 SH2B3 TAL1 MYC KLF2 TENT5C RAD21 IDH1 ZNF384

Column: 40164_2022_328_MOESM1_ESM.docx-1-ANKRD26
Genes (13): NSD2 FAT1 RBBP6 SMC1A IDH2 MYD88 CNOT3 BCORL1 KMT2A CCND2 TCF3 PIGA DNM2

Column: 40164_2022_328_MOESM1_ESM.docx-1-ARID1A
Genes (13): BIRC3 DNMT3A SMC3 KMT2D PLCG1 IKZF1 RELN CREBBP NF1 CCND3 WT1 FBXW7 TERT

Column: 40164_2022_328_MOESM1_ESM.docx-1-ASXL1
Genes (13): BRAF KRAS TET2 CRLF2 DNMT3B FGFR3 PLCG2 IL7R XPO1 NOTCH1 CCR4 SPEN RHOA

Column: 40164_2022_328_MOESM1_ESM.docx-1-ASXL2
Genes (13): MAP2K1 IRF4 BRINP3 PPM1D SRP72 CD28 NOTCH2 RPL10 TNFAIP3 EED CSF3R FLT3 ZBTB7A

Column: 40164_2022_328_MOESM1_ESM.docx-1-ATG2B
Genes (13): MAPK1 TNFRSF14 PRDM1 CD58 JAK1 GATA1 BTK SRSF2 NPM1 EGR1 ZMYM3 RUNX1 CSNK1A1

Column: 40164_2022_328_MOESM1_ESM.docx-1-ATM
Genes (12): CALR CUX1 NRAS MAX SETBP1 PRKCB ZRSR2 TP53 STAG2 JAK2 GATA2 EP300

Column: 40164_2022_328_MOESM1_ESM.docx-1-B2M
Genes (13): GATA3 NOTCH3 STAT3 JAK3 CXCR4 ETNK1 CARD11 PRPS1 MED12 NT5C2 CDC25C SETD2 TPMT

Column: 40164_2022_328_MOESM1_ESM.docx-1-BCL2
Genes (13): GNA13 MEF2B KDM6A NOTCH4 CASP8 SF1 PTEN CDKN1B STAT5B ETV6 PAX5 TRAF3 DDX3X

Column: 40164_2022_328_MOESM1_ESM.docx-1-BCL6
Genes (13): EZH2 U2AF1 KIT SF3B1 PDGFRB ID3 CBL PRPF8 SUZ12 DDX41 MPL PTPN11 CDKN2A

Column: 40164_2022_328_MOESM1_ESM.docx-2-ABCB1
Genes (25): BCORL1 STAT3 FBXW7 BTK NF1 CD58 JAK2 ATG2B SBDS NT5C2 EPHA7 DNMT3B PRKCB MCL1 TERT GNA13 XPO1 PIK3CD KMT2D CTCF SMARCA4 TRAF3 CHD2 IGLL5 HLA-A

Column: 40164_2022_328_MOESM1_ESM.docx-2-ABL1
Genes (26): TET1 RASA2 NFE2 P2RY8 ATM PRKD2 STAT5B IKZF1 CD79A SMC1A FGFR3 MED12 ZAP70 PIK3R1 CHD8 GNAI2 CALR CUX1 SETBP1 HLA-C U2AF1 BIRC3 EPOR KRAS JAK3 DTX1

Column: 40164_2022_328_MOESM1_ESM.docx-2-ANKRD26
Genes (26): FLT3 CXCR4 SETD1B BLM PALB2 TET2 ETNK1 NFKBIA STAT6 CD79B CIITA KRT20 CARD11 UBE2A MEF2B JUNB ZBTB7A PIM1 HLA-DMB RB1 ATRX GNAS DUSP2 IKZF2 PRKDC SMC3

Column: 40164_2022_328_MOESM1_ESM.docx-2-APC
Genes (26): B2M ZFP36L1 ETV6 GNB1 PRPF8 CBL CYLD PIM2 SUFU SMO NFKBIE KDM6A BPGM CDC25C HNRNPK IKZF3 LCOR FOXO1 PAX5 UBR5 SETD2 CNOT3 EBF1 RBBP6 CDC50A MFHAS1

Column: 40164_2022_328_MOESM1_ESM.docx-2-ARID1A
Genes (26): PRPS1 BRAF MPL LMO2 SUZ12 NOTCH1 SETDB1 CBLB USP7 BACH2 RELN EZH2 ZMYM3 IL7R PLCG1 CDKN1A PDGFRA EED KIT DDX3X FYN SOCS1 GSKIP TMSB4X CREBBP HRAS

Column: 40164_2022_328_MOESM1_ESM.docx-2-ARID1B
Genes (24): PLCG2 H1-2 PSMB5 KLF2 EGFR ZNF292 DDX41 CDKN1B SYK SP140 BCL10 NOTCH2 PDGFRB TENT5C IRF2BP2 SF1 LTB BRCA1 VAV1 GAB2 RHOA MTOR CRLF2 TNFAIP3

Column: 40164_2022_328_MOESM1_ESM.docx-2-ARID2
Genes (26): MYC H1-3 SPEN ZRSR2 LYN VHL GATA1 BRCA2 NOTCH3 KLHL6 TNFRSF14 CCND1 IRF4 TAL1 EGLN1 DIS3 BCL2 RPL10 PTEN FAS HVCN1 PDS5B CDKN2A POT1 CSF1R SF3B1

Column: 40164_2022_328_MOESM1_ESM.docx-2-ARID5B
Genes (25): RRAGC CDKN2B KMT2A DKC1 SRP72 TBL1XR1 MAP2K1 TOX GATA2 MYCN PHF6 H1-4 PPM1D IRF8 CCND3 FAT1 BRIP1 EGR1 PTPN1 BCL6 ID3 NOTCH4 SGK1 NSD2 CSF3R

Column: 40164_2022_328_MOESM1_ESM.docx-2-ASXL1
Genes (25): RUNX1 SRSF2 DNM2 PIGA BTG1 IDH1 ELANE PRDM1 KMT2B MYD88 NPM1 ITPKB CDKN2C GATA3 SH2B3 H1-5 CSMD1 BCL7A TP53 TCF3 WT1 MAPK1 FAT4 CCR4 PTPN11

Column: 40164_2022_328_MOESM1_ESM.docx-2-ASXL2
Genes (24): SH2D1A DNMT3A SAMHD1 NRAS STAG2 CEBPA KMT2C PRF1 HAX1 BCOR CD28 IDH2 XBP1 MAX TPMT FBXO11 CSNK1A1 BTG2 MYOM2 PTPRD EP300 GFI1 PIK3CA JAK1
